Source: Rummagene, which extracts columns of genes from supplementary tables. Genes are given as human symbols even where the study used another organism, and not in the table's order.

Genes (11): ANPEP, CD34, ITGA1, ITGB1, KDR, KIT, MME, NT5E, PROM1, PTPRC, THY1
Column: pone.0041774.pdf-3-Marker

Paper: PMC3402417
